Paper: PMC11758555
Gene lists read by software from the paper's tables and supplementary files (Rummagene). Names were converted to human gene symbols, whatever the organism studied; row order is not kept.

Column: mmc1.docx-1-Gene_symbol
Genes (14): ACACA ADIPOQ CAT CYP11A1 CYP17A1 CYP19A1 FASN GAPDH GPX1 GPX4 IGF2BP3 SOD1 SOD2 STAR
